Paper: PMC6788168
Source: Rummagene, which extracts columns of genes from supplementary tables. Genes are given as human symbols even where the study used another organism, and not in the table's order.

Column: ol-18-05-5243.nxml--Gene_symbol
Caption: hub genes. The names, acronyms and roles of these hub genes are presented in **Table II**  Functional roles of the 10 hub genes with a degree ≥10VEGFABAXCALM1CALM2CALM3FN1PRKCAIGF1RB1DES
Genes (10): BAX, FN1, RB1, CALM2, PRKCA, VEGFA, DES, CALM1, IGF1, CALM3
